Paper: PMC11539615
Source: Rummagene, which extracts columns of genes from supplementary tables. Genes are given as human symbols even where the study used another organism, and not in the table's order.

Column: 12916_2024_3741_MOESM1_ESM.pdf-1-Proteins
Genes (29): CCL23, CD5, CX3CL1, CCL4, CXCL10, CSF1, CXCL6, DNER, CXCL5, CXCL1, AXIN1, CD6, CST5, CD8A, CCL25, CCL28, S100A12, CASP8, CCL11, CXCL11, CD40, CDCP1, CCL3, ARTN, ADA, CCL19, CCL20, CXCL9, CD244

Column: 12916_2024_3741_MOESM1_ESM.pdf-2-FGF5
Genes (27): IL20RA, FGF19, LIF, IL5, IL18R1, FGF21, IL15RA, IL18, IL4, IL33, IL24, IL13, IL10RB, IL10, IL2RB, CXCL8, IL7, GDNF, IL17A, IL20, HGF, FGF23, IL2, IL17C, IL10RA, IL12B, IL6

Column: 12916_2024_3741_MOESM1_ESM.pdf-3-LIFR
Genes (22): CCL7, MMP1, NRTN, TSLP, CD274, TNFRSF11B, TNFSF12, SULT1A1, MMP10, TNFSF11, TNFSF10, LTA, SLAMF1, TNFSF14, SIRT2, STAMBP, TNFRSF9, CCL2, TNF, KITLG, OSM, VEGFA

Column: 12916_2024_3741_MOESM1_ESM.pdf-4-Proteins
Genes (23): IL18, TNFSF11, CCL7, FGF21, SIRT2, FGF23, CCL4, CD40, IL6, ADA, TNFSF10, HGF, OSM, IL10RB, CCL19, IL18R1, TNFSF14, CDCP1, CCL3, CCL2, STAMBP, VEGFA, AXIN1

Column: 12916_2024_3741_MOESM1_ESM.pdf-5-IL22RA1
Genes (27): CXCL8, CCL20, KITLG, SLAMF1, TNF, CD274, CSF1, IL33, IL2, S100A12, IL20, LIF, CXCL6, CST5, IL10, TNFRSF9, SULT1A1, CASP8, IL7, IL5, IL17A, CCL28, CXCL5, IL12B, CXCL10, CD5, CXCL1

Column: 12916_2024_3741_MOESM1_ESM.pdf-6-CD244
Genes (25): NRTN, TSLP, CCL11, LTA, IL13, CD6, CCL23, FGF19, IL17C, LIFR, IL15RA, IL10RA, TNFRSF11B, DNER, IL24, ARTN, CX3CL1, MMP1, IL4, IL20RA, TNFSF12, CXCL11, IL2RB, MMP10, FGF5

Column: 12916_2024_3741_MOESM1_ESM.pdf-22-Proteins
Genes (28): IL6, IL18, CCL7, CCL4, TNFSF14, CCL2, HGF, IL18R1, IL7, STAMBP, AXIN1, FGF21, CSF1, TNFSF10, FGF23, IL12B, TNFSF11, CXCL8, OSM, VEGFA, CCL19, SIRT2, CD40, ADA, IL10RB, CCL3, CDCP1, IL22RA1

Column: 12916_2024_3741_MOESM1_ESM.pdf-23-CXCL5
Genes (19): CD5, CCL28, SULT1A1, CXCL1, CD274, CXCL10, S100A12, KITLG, TNFRSF9, IL33, IL20, CXCL6, CASP8, IL5, SLAMF1, IL17A, CCL20, IL10, IL2
